Gene lists read by software from the paper's tables and supplementary files (Rummagene). Names were converted to human gene symbols, whatever the organism studied; row order is not kept.

Genes (17): CCL2 CCL5 CSF3 CXCL10 FGF2 IL10 IL13 IL15 IL17A IL2 IL4 IL5 IL6 IL6R IL7 IL9 VEGFA
Column: go-10-e2300380.nxml-TABLE_2-Markers_pg_mL; go-10-e2300380.nxml-TABLE_3-Cytokines_pg_mL; go-10-e2300380.nxml-TABLE_4-Cytokines

Paper: PMC10994421
